Paper: PMC5608967
Gene lists read by software from the paper's tables and supplementary files (Rummagene). Names were converted to human gene symbols, whatever the organism studied; row order is not kept.

Column: 41598_2017_12422_MOESM1_ESM.xlsx-Sheet1-ID
Caption: Supplementary Dataset 1
Genes (17): FAU HTR1E RPS13 RPS15 RPS16 RPS17 RPS18 RPS19 RPS20 RPS21 RPS23 RPS24 RPS25 RPS26 RPS27 RPS28 RPS29
